Paper: PMC7592745
Gene lists read by software from the paper's tables and supplementary files (Rummagene). Names were converted to human gene symbols, whatever the organism studied; row order is not kept.

Column: pone.0240191.s001.docx-9-Genes
Caption: provided, and so each version is stored separately (Fig 2B and S1 Table in **S1 File**)  (DOCX)  Click here for additional data file
Genes (16): IDH2, MDH2, IDH3A, MDH1, DLD, ACO2, IDH3G, DLST, SUCLG2, SUCLA2, SUCLG1, CS, ACO1, FH, IDH1, IDH3B
